Paper: PMC8944900 (part 2 of 2)
Source: Rummagene, which extracts columns of genes from supplementary tables. Genes are given as human symbols even where the study used another organism, and not in the table's order.

Column: pnas.2114336119.sd04.xlsx-Upstream_Regulators_Table-Upstream_Regulator
Genes (2323): GNB2, ZBTB5, FBXO11, WDFY2, CD69, FLI1, TYK2, DIABLO, DCN, PPM1L, LY6E, PGF, RNASE2, RASSF6, TREX1, BHLHE40, E2F2, LIMS1, EMP2, NFYA, HSF1, OSBPL8, TRAFD1, LRP5, U2AF2, YAP1, NFAT5, RXRA, TAS1R3, FGR, SERPING1, ATP5IF1, MXI1, PIP5K1B, PLEC, STS, PKNOX2, LAMTOR1, PTHLH, IL23R, KLF13, PROP1, SRSF3, CYP51A1, IFNG, KCNE3, RACK1, HSD11B1, TWNK, FMR1, NLRP12, H2AZ1, SH3TC2, PHF10, ADGRF5, IL1R1, CSGALNACT1, TRAF4, YWHAZ, DYRK1B, CASP7, CREB5, KMT5B, LTB4R, PPBP, MOGAT1, USP42, CD22, TRADD, ADIPOR1, CCR2, KRT10, FHOD1, PRKCI, RBFOX2, CFAP45, MUC1, FOXA1, HECTD3, CXCL6, NAP1L1, DDX24, EGFR, AREG, KLF7, AIP, CAMK2G, TENM1, CYP2C9, MAF, HSPA8, NCOA3, ING4, CLPP, FLOT1, HOXD10, CELA2A, SENP1, SREBF2, CEBPD, ABL1, OMG, PLCG2, CLEC11A, UPK2, PTP4A1, UTRN, BCL6B, CACNA1A, CLU, PTGDS, PIAS2, IFT88, ELK3, MUC16, NFKB1, RNF40, KLHL22, AZU1, NRAS, EHF, UMOD, ITGA5, TACC3, HES6, CBFA2T3, PRKD1, CISH, PLEKHA2, E2F5, IGF2, CSF2RA, PSMD10, ARG1, ERBB4, AQP1, GFRA1, SERPINC1, TERF2, STAT6, SOCS7, FSTL3, BMP7, STAMBP, ZNF366, HCK, TCF7L2, SHOX, ASCC1, SEPTIN5, GPR68, MAP3K1, SLC52A1, FN1, EGF, ERF, TBC1D23, EFNA4, CDK9, IL10, ADCY1, PAK1, KDM4D, CDK2, TBP, CNOT7, IL21R, HIC1, CSF1, ANTXR1, AIMP2, HELLS, PLIN5, ZNF277, GJC1, RAF1, CDR2, EDN1, PEBP4, GPC3, CCDC134, EID2, RHBDF2, WT1, SUV39H1, SIRT3, TNFRSF13C, HOXC8, PIBF1, LCK, RBPJ, FKBP4, SPRY1, IL7, PNPLA2, SS18, LILRA4, SOST, CTTN, LGR4, CYP7A1, EPOR, TLR8, MAP3K8, CXXC4, AKT1, APOC2, INHBA, PTEN, HNRNPK, IGFBP3, FGF4, USP13, P2RY4, EIF5A, TRERF1, TMBIM6, SGK1, FASN, IL17B, P2RY2, SLN, CD40, VEGFA, MLXIP, FKBP1A, ATF3, ZDHHC1, ITGAL, PLA2G1B, CLIC4, PRKCD, RBCK1, CREB3L4, COL2A1, UBIAD1, IFNGR1, CASP3, SLC29A1, DUSP22, CTSZ, ETS1, PSEN1, NOC2L, SELE, ETS2, PON1, AGO4, MLXIPL, BDNF, LDLR, TNF, OLA1, LETMD1, ITGB7, RGS10, JAG1, RAC1, MET, GSTK1, TGFB3, PAX4, CERS2, EGR1, PPP1R3C, HNRNPA2B1, TLL1, ING1, PRKAA2, RBMS3, RSPO3, MAPK14, CYP27B1, TRAP1, CCL7, GABPA, KEAP1, EIF4G1, PPP5C, LARP1, PRPF19, SGPP2, IL24, SOAT1, PTCD1, GRM5, DBI, ELL, ROCK1, SFTPA1, ITIH4, CD6, IL18R1, FOXD3, PLSCR1, CTBP1, MED21, APLN, CDKN2A, PRKAR2B, PSMB11, FABP2, IFI30, CYFIP2, CD14, PES1, ATG5, PDPK1, ITGAM, SELENOS, RNF144B, MRTFB, TJP1, OSM, CNR1, TRAF3, FOXO3, CD274, BRD2, MUC2, HPGDS, NOS3, MAP3K14, IKBKB, ZFPM1, CABLES1, SLAMF7, KPNA4, RUVBL1, CTR9, IL36G, LEP, TG, CYP1B1, BOP1, AMER1, LAX1, POU2F2, PUF60, ACER3, CFH, FCGR2A, CPEB2, PAX7, PPARG, CHRM4, LMNB1, ZBTB8A, SLC25A4, CAT, GRP, PDYN, TREM1, CELF1, LCN2, MARCHF1, FADD, IRF9, CTNNBIP1, ODC1, ACOD1, PRL, ULBP2, RALBP1, TRPS1, SMAD5, SERTAD2, ATP7B, CD164, SETD7, ATF5, APOE, BTG1, ACVR1, IFNLR1, ZBTB16, SEL1L, BPI, ERCC1, PF4, CHFR, NPC1, BCL2L14, CDC45, PKM, TERF1, GDNF, NAAA, SENP6, FZD7, UCHL1, PTPN1, YBX1, RAB10, TYRO3, NOXO1, DAB2IP, KHDRBS2, FLII, ORAI1, PTGER1, CD3E, VDR, IRF1, PCYT2, B3GNT2, ICAM1, CLIP1, RHOB, PDE3B, IKBKE, HLA-E, NELFB, IL31RA, ERG, PPP1R15B, CALR, SDHA, BMP2, DOK2, DEK, PTPN3, ELK4, REG3A, HNRNPA0, MCM7, TNFRSF6B, FHIT, WDR82, TFRC, ID3, TXN, PROCR, KLB, HMGB1, PDX1, YBX2, TRAF6, PRKAR1A, YY2, SELP, CCN5, TCF21, SRSF9, SRCAP, SIRT6, VASP, SLC2A1, UBA7, MAPKAPK3, CDKN1A, ILK, CAPN1, PAK4, TP53INP1, MFN2, UCP2, ACSL6, NCOA1, HSPG2, SIGLEC1, HNRNPA1, ABCA1, TWSG1, FOXL2, COL1A1, CETP, SH3RF1, TGFBR1, TRPC6, MYOC, GNG2, CTNNB1, CSNK2A1, RDH11, ACKR2, LIMA1, PEX5L, TIFA, ROR1, ATP8A2, IKZF2, PLEKHM1, PAFAH1B3, COLQ, FSHR, ZBED2, EIF2AK1, SLU7, MC1R, NEUROG1, HEXIM1, MLIP, BMI1, TOPORS, TFAP2D, RIGI, NOX4, TCF20, TNC, ORM1, FAU, UNC5B, MYCL, POMC, C5, JAG2, EIF4EBP2, PEX2, BRIP1, ZBTB7A, EIF4E, IL13, HPS1, ERBIN, M6PR, MCM3, VHL, STAT3, DGCR8, ZAP70, RAD9A, SMPD2, CCL5, MRPL12, ADRB3, CCNI, MAP2, BCKDK, CHCHD4, SVIL, SCIMP, ACAT2, FDFT1, MED1, RBP4, DIO2, ATP1A1, BIRC7, COPS5, RETN, N4BP1, CD8A, CHMP3, ONECUT1, CALCRL, PPP2CA, JMJD1C, LIF, GJA1, ST6GAL1, NET1, PDK2, IDH1, FOXO4, KMT2D, ZBTB17, PLIN1, PSMB8, TNFSF12, CEBPA, MBP, ARRB2, RNASEL, TWIST1, GFI1, AQP3, EVL, SIT1, EPHB4, TFAP2C, ARF6, FABP4, RNASEH2A, ARNT, SDC1, FGG, CCNF, GMFG, RNF5, XCL1, SARM1, SREBF1, PNPT1, LIPG, JUND, CCNE1, BTK, CEBPB, EIF4G2, MAPK1, MAPK10, SPON2, VBP1, GNAQ, GLRX, SP2, TAL1, IGFBP2, MAX, IL17F, MEN1, EPO, ADIPOR2, RPS6KA5, FUT8, LRP6, HNF1B, CD244, MAPK3, TCF4, OPRL1, DLK1, FOXK1, NCOR2, CTSD, DPP4, CASR, GRAP2, NUP98, NFAM1, MAPK12, HBP1, CXCR2, CYP2E1, NSUN6, GPR4, MMD, ADCY7, ATF2, HSPH1, ZNF106, HDAC8, PDZD11, MAT2A, PNN, TWIST2, KDM8, BCL10, MASTL, S100A10, SLC16A3, SELENOK, AIMP1, BTRC, CIDEA, RPS12, SIAH2, CMTM4, NPY2R, PIGA, CYP19A1, MSTN, TERT, IL1B, TOLLIP, DHX15, STRAP, CCNA2, CASZ1, TBX2, PAX3, MED14, ABCB1, RHOJ, PPP1CC, TRIM25, DPY30, KLHL21, GAST, SMYD5, CPT1B, UPF1, HIF1A, RFFL, IL10RB, STIM1, SYK, IGF1R, FLT3LG, PIWIL4, MAPT, INSR, PAGR1, ADNP, SRPK2, SPAG9, TRAF1, ENPP7, PRDM5, SCARB2, TASP1, PARP9, CITED4, TLR10, PRKAR2A, APOD, JAK3, SP1, HAS3, RYBP, SP4, PTPA, IFNL4, IRAK1, KLF12, ELL2, CYBB, PRKAA1, ABRAXAS2, CUZD1, PPP2R3A, MEOX2, CTLA4, DMTF1, NTHL1, TLE1, BAG1, PRLR, SLC27A4, PARK7, NF1, POLR3G, DSCAM, SCARB1, AFF1, SMARCC1, BANP, RASGRF2, BATF, NOS2, CD48, DYSF, CYP1A1, PPARA, POPDC2, TET2, STAT1, APOH, TRPC4AP, APBB1, APOL1, CINP, CBX5, PPARGC1A, CCL22, GALR2, EREG, LETM1, ZNF224, G0S2, RAB9A, EEF2K, AZI2, DYNLL1, NOD1, NFATC2, GFI1B, MAPKAP1, CGGBP1, ATP6V0D2, HSPD1, H1-6, PLK1, CLPX, ELAC2, TGFB1, MYB, XIAP, EIF3E, KMT5A, CCDC22, IFT57, ANGPT2, SMAD3, HDAC6, RPL5, MACROH2A1, IRF5, SPHK2, MSI2, ARMC10, TNFAIP3, MYADM, BRF1, ANKRD42, SLC25A5, POLR2A, NLRC3, NFKBIL1, STAB1, NDUFA13, PLP1, IKBKG, TMEM184A, BID, IL5, RTN4, NKAP, RNF43, CD8B, CX3CL1, ARID5A, ECM1, TEK, RC3H1, HDAC3, IGFBP7, PPP2R2D, MFAP2, PTK2, ITGA1, CCND1, PAPOLA, TNRC6A, ACAT1, WFDC1, USP7, HNRNPF, GIMAP1-GIMAP5, CELA1, ABCD2, SMC3, MUCL1, BRD7, CTSS, NDFIP1, SRSF2, ARFGEF2, COX6A2, CUX1, S100A9, STING1, SLC6A1, EBF4, VLDLR, WWP2, LEPR, TNFRSF1A, HLX, SMARCA5, SASH3, NRG4, ING5, NCAM1, SH3KBP1, SPRY2, IAPP, PARPBP, MCM4, CD46, RASSF7, PTPMT1, JAK1, TCF3, CNOT9, FANCA, FHL2, TTC39B, PRKCB, FECH, FRMD6, PTBP1, TBX21, HLA-DQB1, GCLC, METTL8, RGS1, EBF1, MPL, HCAR2, WBP2, UCP1, NAB1, DHX8, SAMHD1, RECK, ORC1, USF2, CXCL8, TRIM33, PI4K2A, KAT2B, NSD2, AQP11, APC, ALOX15, OBP2B, TRRAP, PLAUR, LAT2, CTSC, CSF3, MYOD1, IPMK, CREBBP, NLRX1, IRAK4, KIT, LYST, MOG, NSA2, HSPB1, TRIM24, COCH, CD4, AR, SKIL, TFAP4, SPIC, CUL4B, CBX2, USP22, FOXA2, NAE1, MST1R, CDK8, EMD, RETSAT, SLAMF9, ARRB1, ACSS2, TRIM21, MAP2K5, SPP1, PRKCQ, RBMS1, EZR, AQP4, ATF4, LMO2, TNFSF13B, KLF11, FLT4, DOK1, TNFSF10, MAPK13, SAP30, SOCS1, CAMKK1, ANXA2, PDGFB, CMTM6, PRMT7, TFEB, OSBP, SNAPIN, LRP1B, PRDM2, BCOR, ATF1, DAP3, VCP, NOSIP, MAPK9, NPY1R, SAV1, NEDD9, PAF1, PDCD1, RILP, CARM1, MCM2, ID1, BCL11B, ZBED1, AKT2, PMP22, WNT1, LRPPRC, CBX8, MPZ, CXCL16, NGF, REL, FLT3, PPP3R1, MGLL, TNFSF11, XBP1, DDB2, PELP1, EPHA2, CYB5R4, STK38, NPPA, SAA1, SIRT4, ALK, RNF34, HPGD, USP25, ACAN, GMNN, FAS, OSMR, HNRNPLL, PAXIP1, PPRC1, IGFBP1, PDE6B, CLDN7, CYP24A1, ETV1, TREM2, MAP2K1, NOX1, IRS1, PITX2, NFIL3, EFNA1, VEGFB, HTR7, DSP, GAPDH, YEATS4, VIP, CD80, CLEC4D, RPL21, ZC3HAV1, APOC1, PCM1, GNA15, CCL2, OSCAR, ATM, GLI1, CD82, GNA12, BAG2, MTTP, SOD2, AOPEP, MRTFA, CXCL5, ACACB, CD160, LIN9, TSC22D3, PTPRR, TIA1, BMX, XDH, RPS20, IL2RA, ZBED6, MYDGF, PIM1, CHEK1, TNFRSF9, SIRT1, C3, ACOT8, S100A8, HOXC6, ZMIZ1, LZTS2, KRT15, CBX3, CD7, A4GALT, FGF18, ATG7, COL1A2, CERS5, PIK3CA, CDH5, PPP1R13B, HADHA, RYR1, HSP90AA1, NRG2, AGO3, HTT, LSP1, TFAP2A, RBM5, NRIP1, MRPL14, ECT2, SOX21, CLEC6A, RASGRP4, MS4A1, EIF2AK2, TSG101, ING3, HOXA3, TFE3, TFAP2B, CYLD, PDE3A, PLAU, TAC1, TFEC, LILRA3, TAF4, DYRK1A, WDTC1, PIK3R1, APBA3, PTH, GAS2L3, ZNF197, CREM, GNRH1, HDAC11, MEF2D, NR4A1, MALSU1, MAP2K4, SIM1, CCAR1, ESR2, CHD1, RPL15, ATIC, TRIM28, DUSP6, SMCR8, NCK1, PLEKHA7, TOP1, ADA, MAP3K2, MMP1, DHCR7, FH, THPO, GDF2, FOS, GRPR, GPR18, SRC, UPK3A, FBXW7, FSTL1, ATF7IP, TRIM8, HRAS, NMU, ETV3, ENG, LITAF, CLDN2, LTF, RBL2, TRIM71, KHDRBS1, DESI2, INSIG2, ARNT2, ACVR1C, PELI2, UTP18, GNL2, RPS5, ADAM12, ISL1, PMM2, AKIRIN2, RORA, STAP2, SNAI1, MDGA2, TNFSF9, INS, DICER1, ABCC8, HSP90B1, NFE2L2, PRKCE, PTGES3, EFNA5, ERVW-1, PTK2B, ITK, ITGB1, G6PD, RRM2B, ZNF451, IRF4, STAG2, RNF31, ZNF350, PPP1R3G, BCL6, RSU1, POU5F1, SOX11, FANCC, ANGPT1, RUNX1, HNRNPD, NMRAL1, PIMREG, SELL, FXYD1, PAFAH1B2, IL9R, CD163, PHF20L1, SMARCA1, DUSP5, CST5, MBD3, NPFF, PRDM16, ABCC9, LTBR, PRG2, GLI3, ARHGEF2, KL, SYVN1, NAB2, BCHE, RRP1B, MIF, SLC7A11, FES, UIMC1, LCAT, IL20RA, ARG2, THBD, IFNA2, NCK2, SIAH1, VTN, TLR4, MT-ND2, TRIL, PCBP2, GCG, LLGL2, CUL4A, IL1RAPL1, GADD45B, CHD4, RPS15, RPTOR, TXNIP, TRB, JUN, TAB1, NR2E1, JUP, PLN, PTPN22, MAZ, PPP1R15A, NUAK1, N4BP2L2, CARD8, MGAT5, RIPK2, CLEC1B, IKZF1, PRKCZ, FUT7, ADRM1, TNFRSF8, PGR, F2, POU4F1, SERPINA12, IL15, LIPE, TCOF1, ANXA5, GUCY2C, CD300C, SOX4, DUSP10, TKT, MCRS1, CIC, CTSG, BRCA1, ENTPD1, SP110, PBRM1, ASH1L, IGF2BP1, RNASEH2B, BCL2, PPARD, PDCD4, CD5L, SLAMF6, FEM1A, CRTC1, IRF8, LGALS1, PILRB, FOXM1, CCN2, SPI1, PURA, EGLN1, H1-2, ACSL4, CYP27A1, MARCO, ZBTB7C, TIGAR, FKBPL, SH2B1, SOX2, ARL11, TYROBP, KRAS, MKNK1, E2F3, CBFB, FOSL2, RNF138, OPA1, BAZ1A, SLC27A1, S100A11, GATM, TOP3A, PLCB3, SUZ12, LPL, WDR13, ZFP64, IL11, FGF10, PAWR, PTPN11, NFKB2, ERBB3, FOLR1, HRG, ERBB2, GIPR, MYT1, IFNL1, SYT11, CAMK2N2, THRA, EXOC3L1, PTPRCAP, VSIR, RBL1, RNF126, MSRA, RET, TOX, BAG6, TRIM27, DNASE1L3, WWTR1, GCH1, TNFRSF14, DDX6, PFDN5, CDKN1B, MBTPS1, SGMS1, NSD1, GDF15, NASP, ACVR2A, MECP2, RAP1A, IL18, PFKFB3, LRIG1, MYD88, GSK3B, KDM1A, KAT5, KLK4, E2F6, LFNG, HSP90AB1, IRF7, TADA3, DDX17, CD200R1, TARDBP, FABP1, NKX2-1, PADI4, BARX2, WASHC1, KLF5, TLR3, CCN1, ILRUN, IL31, VPS35, NFKBIE, HSPA5, NOTCH2, ZBTB33, IL9, ANPEP, ALDH3A1, CSE1L, HSPA9, UBE2E1, NKX2-3, EZH1, CCT5, TNFSF15, CTH, GON4L, CCL19, RAMAC, FGF20, LBR, MAT2B, KDR, ADCYAP1, HLA-C, MTA2, IL22, CHRNA3, PLA2G4A, RASGRP2, FYN, USP37, IFNB1, KLF17, FLCN, NRG1, TLR9, IGF1, CCR5, DNMT3A, STK4, TGFA, FBN1, CAPN3, ASXL2, PROC, ERN1, SHC1, IL10RA, PMEPA1, SAFB2, PIK3CB, LGMN, EGR3, SOCS3, NR1I3, SCAP, GNL1, CD180, S100A4, IL25, MFSD2A, ESR1, NBN, JUNB, IL1RN, FOSB, TSC2, ADAM8, PRNP, SNW1, NCR2, BRCA2, TCL1A, NFE2L3, EEF1A1, GSK3A, BIRC3, PINK1, HLA-DRB1, MAGEA4, TCF7, MELK, PARP1, EP400, DDIT3, NRP1, PYHIN1, OLFM4, LRRK2, F2R, CD5, NPPB, NR1D1, ADORA2A, ULBP1, CRBN, EZH2, IKZF3, HDAC5, ATF6, THRAP3, L3MBTL1, ISG15, JADE1, AGTR1, FAIM2, LGALS9, STK17A, TICAM1, BMAL1, BCAP31, F2RL3, ST8SIA1, SALL2, TAF6, SLPI, PTMA, CXCL17, ZG16B, WNT5A, CENPX, ZYX, ACSL1, RAN, CRTAP, IL21, CADM1, OVGP1, DIAPH3, PPM1A, ESRRA, EIF2AK3, RASGRF1, C1QTNF6, SIRT2, H2AX, RHOH, PRKDC, S1PR2, NTRK2, ESX1, IL1R2, CRH, FOXP1, RASSF3, ASXL1, NFATC3, EOMES, SOD3, CBX7, AHR, BCL2L1, IFNL3, ETV4, IL6R, TRIM29, GCNT1, COPS8, AP2A2, CUL9, RGS2, S100A6, POLDIP3, TCF12, IL18BP, AKAP8, CAV1, FGF13, NSUN3, CDC20, NR0B2, PPP3CA, APOA1, PKD2, SST, HOMER3, RTKN, PRTN3, HMGA1, PFDN2, LAMP2, CLUH, GCLM, SRSF1, CDH1, ARL5B, LGALS3, NPY5R, SUPT16H, IL19, SLC48A1, DUOX2, CAMP, DHX9, PML, ADIPOQ, SKP2, FGF8, SMYD1, TRAF7, NLRP2, KIF3A, HMGA2, TUG1, MERTK, MAPK8, ADRA1A, NCR1, ADORA2B, NUPR1, STAM, MB, TYMS, ZNF613, ITCH, TRA, LAMA5, TRPM2, MYC, OGA, PRDM1, RCE1, ITIH1, SWAP70, MLX, PCDH11Y, PPARGC1B, EFNA3, TP73, MAP4, CRHR1, NOS1, BUD23, COQ7, CREB3, ITGA4, SCML2, YWHAE, CD34, MYL9, SYF2, CXCL1, CBX1, UBA2, MYCN, CDC27, GADD45GIP1, CD276, ANGPTL4, STK11, TJP2, PIN1, PCLAF, CYP2R1, SPHK1, NCF4, SFPQ, TGFBR2, GTF2I, PIERCE1, WNT16, PDK4, PTPRE, CDK6, SSRP1, MEMO1, YY1, CA9, MXD4, STX11, BACH2, TRIB2, EEFSEC, NPC1L1, MOV10L1, SIGIRR, HNRNPL, ITGAE, ITGB8, FANCD2, RUNX3, IL2, MTUS1, BBS12, GLS, PRKAG3, ROR2, ZNF184, IL6ST, CD2, CD28, SMARCA4, RFX4, MTBP, TRA2B, MXD1, MAPK7, TNIP2, SATB1, TSLP, RND3, DPH5, ANKRD17, XPO1, NME3, CDK19, MTPN, SNX9, SUPT5H, GRN, STUB1, GNAI1, PTPN2, MAPKAPK2, CBLB, MED15, HDAC4, CERS6, TSPO, KITLG, NOTCH1, IFNAR1, GPER1, PSMB9, RARB, KDM4C, EPHB1, GATA2, CD300LD, ITGB3, HNF4A, IL23A, RLIM, AMBN, KLF1, HAVCR2, VCAN, NFATC1, CASP8, JMJD6, YWHAQ, MDM4, C1QA, SMAD2, KRIT1, MAOB, ZMPSTE24, VSNL1, GHR, EPSTI1, PIAS1, SDCBP, TOR1A, EWSR1, EIF2AK4, TP53, SMARCD1, GPX1, ACOX1, MDM2, OGT, PSMC3, LASP1, CARD9, ZBTB49, TLR1, PYCARD, CBL, PSMB10, ZNF385B, SERPINF1, RAMP1, IL4, IDO1, MAGED1, WRN, ORC2, SNED1, NEK4, MADD, SELPLG, ITGB2, KLF3, GLI2, UBB, GH1, FEZF1, ZNF217, RARA, CD33, TRIM65, FLT1, UXT, PCK1, TDO2, ARHGAP1, CLOCK, BCL3, SART1, POR, ETV5, ENPP2, NCR3, LAIR1, IVNS1ABP, CTF1, S100B, BMPR2, FGF2, PTPN13, CLEC4G, B4GALT6, SNAI2, TRAF5, C1QL4, CUEDC2, ARID1A, BANF1, CD9, BMP6, RNF41, SMPD1, PPP2R5C, MTOR, CALCR, CIP2A, DDIT4, TSPYL2, MED13, E2F1, RXRB, HOXA10, BAX, MITF, RNF122, MARCKS, RPL11, CCDC88C, NT5E, E2F4, CREBZF, KLRB1, KDM5A, KLRD1, F13A1, LDB1, ACKR1, PIK3CG, DNAJB4, WNT10B, DHCR24, EDNRA, GTF2B, ZUP1, STAT4, RHOBTB2, STARD3, RHOA, BCL2L11, PPP1R14B, TSHZ3, LRRC19, USF1, KCNE2, STEAP3, TGM2, ZBTB14, TFDP1, ID2, CREB3L2, CXXC1, TLR7, CLCA2, IL2RG, HUWE1, NR3C1, EEF1D, RABL6, ALB, PDE4B, LYN, RB1CC1, NR1H3, C3AR1, SEMA7A, DSG1, HSD17B13, IL15RA, LCOR, RPRD1B, PPP3CB, NPSR1, MAP3K7, EGFL7, STAT5A, KDM5B, DEPDC1, GNL3L, H3C14, PILRA, QKI, GNMT, RPS6KA4, PDE8A, ITGB1BP1, RPA2, GREM1, EP300, TP63, ZMIZ2, CD44, RPS11, MNT, DSCAML1, PPT1, SNTB1, PPM1D, PLA2G6, CXCR4, SFRP5, TXK, NUCLEOLIN, ELOA, TET3, AKAP10, KLF16, FFAR3, IKBIP, LRRC32, TPPP2, PTPN12, RPSA, CHRNA5, NOTCH3, SMARCB1, KDM3A, PPP1R13L, SLCO1B3, LGALS9B, RICTOR, HMGN2, TRAF2, GRHL2, CHRNA7, SOX3, CXCL13, TUBB1, PGAM1, SPDEF, CDT1, PAX5, TSC1, MMP2, RIPK1, GNLY, PLK3, CCDC88B, IRAK3, ACTB, LONP1, IRS2, STYX, PFDN6, CCL18, NR1H2, KAT2A, BMPR1A, HDAC1, LPCAT3, HOXB4, LDLRAP1, TLE3, AMD1, P4HTM, INSIG1, DNMT3B, SKI, EIF4EBP1, CHUK, AGT, TLN1, ALKBH1, NCOR1, ZNF143, FFAR1, RBP3, ALOX12, LGALS8, PI3, AGA, CD74, CD38, PHLPP2, CAV3, BRAF, SHARPIN, IFNA4, PTGER2, STAT5B, PPP2R5A, BCAS3, CPB1, F3, CFLAR, STAT2, MBTD1, PAK2, RALB, USP11, LTBP4, PRKCA, FBXL12, WAS, PCBP4, MAP2K7, FGA, SOD1, INPP5D, METTL3, SPATA2, EGLN2, RACGAP1, ELAVL1, KCNIP3, STXBP4, COL18A1, TNIP3, MXD3, DCAF1, IL17A, TIMP3, PON2, RELB, GHRL, PTPRC, IL26, CIDEC, RPS6KB1, NFKBIA, KLF6, NFKBIB, HAMP, IL2RB, NCF1, NR1H4, DUSP1, ABCG1, HIVEP3, TSSK3, TUNAR, VTCN1, FGF1, ATN1, TNFRSF1B, AHSG, SPTAN1, PTPN6, BLACAT1, AXIN1, NSMCE3, STARD4, ZFYVE16, NR3C2, CDH13, ZNF346, NR1I2, IL12A, RASSF1, MAP2K3, CLEC2D, APP, AATF, FGB, ICAM3, DDB1, SRSF5, CD40LG, MALT1, CKLF, RASSF5, SLC13A5, IL27RA, FCER1A, HOXA9, LUM, WNT3A, FICD, FBXL17, NPY, CAMK4, CDCA2, GLUD1, KLF4, GADD45G, SMARCE1, CD300LF, PROM1, IDH3B, EBI3, C1QTNF12, PTK6, JAK2, MARCHF3, TTC5, L2HGDH, IL12RB2, BMP10, BRD4, ALOX5, ACVRL1, STX12, SMAD4, RASGRP1, COP1, MYBL2, CEACAM3, KLK5, VEGFC, ADRA1D, EGR2, GNB1, IFNL2, KLF2, MEF2C, HIF3A, MMP3, MED7, HES5, PDE4A, IFI16, ACVR2B, DDT, IFNE, ADRA2A, DGAT1, SORT1, BLM, SP3, TNIP1, USP19, MMP13, PTPRT, SYNM, CXCR3, IRF2, FGFR2, ERH, USP28, FAM168A, IL27, HESX1, IL37, LPIN1, ABCD1, GHRHR, HMOX1, IL11RA, FGF19, EIF3I, USP36, RB1, GNAI2, NCOA2, RPS18, CAVIN1, PDZD2, XPA, MMP9, AKR1B1, BCAS2, SMAD7, NOD2, GAL3ST1, PTP4A3, BST2, KAT7, BCL2L12, GCGR, GLUL, ECSIT, MTHFD2, PREB, CBLC, TBC1D10A, HYOU1, A2M, TAP1, LEF1, FOXO1, MAP2K6, GPR84, GPRC5A, NDN, TFPI, ADRB2, MACROD1, RORC, IRF2BP2, MC3R, PTGES, RPS6KA3, PRAME, PTGER4, CD24, TNK1, CSDE1, PRKACA, NME1, EPAS1, SGPL1, RBM24, PRMT2, RAB7B, HOXB13, TBX1, PLAC8, RHOC, CR1L, GCA, PTGS2, SDC2, TCP1, CD300E, TLR2, SCD, COMMD1, E2F8, WDR41, NKX3-1, CYBA, IL1A, NFYC, ZFP36L1, ELANE, FAM3B, DLL4, GATA1, THRB, TOPBP1, AP3B1, FCGR2B, LTA, FBLN5, NUMBL, CXCL12, SIN3B, CCL11, IRF3, SBDS, BACH1, YARS1, UBE2L3, E2F7, GATA3, PHB2, BIRC2, MPP3, FOXP3, HGF, VAV1, C6, TNFSF14, HSF2, ELK1, FBXO42, EIF2S1, CNBP, BNIP3L, CSTB, RIDA, C1QTNF1, SIN3A, PEMT, TOP2A, IL33, CACTIN, DDX5, NR4A3, ZFP36, NEK2, IGFALS, GPS2, DLG1, CAMK2B, PLEKHA1, ZBTB7B, CREB1, CDC73, F7, RELA, CSF2, CSF2RB, VPS4B, AZGP1, CASP10, BUB3, GLIPR1, PRKCH, PBK, IL17RA, RPS25, MKI67, HAVCR1, IL3, IL12B, NELFA, LMNA, USP18, SLC13A1, SRF, MTF1, PHF12, ATG16L1, DGKZ, CHI3L1, AGER, CLTC, TGFB2, GAS6, MYCBP, FCAR, IL6, ARID3B, PLA2G2D, CDK2AP1, KCNN4
